Paper: PMC1182358
Source: Rummagene, which extracts columns of genes from supplementary tables. Genes are given as human symbols even where the study used another organism, and not in the table's order.

Column: 1471-2407-5-75-S1.doc-0-Gene
Caption: lists of up- and down-regulated genes at each time point for NHEK and Caco-2 (**1**)  Additional File 1Summary of the top 10 differentially expressed genes in Caco-2, at all time points studied  Click here for file
Genes (30): RND3, AQP3, AKR1C3, FOS, DUSP6, NDRG1, AMOTL2, PLA2G2A, ITGA2, ID1, RNASE4, FOXA1, ERBB3, CD55, SPINK1, HMGCS2, TPM1, PLXNC1, CYP1A1, CCN1, SELENOP, IFRD1, NPPB, PHLDA2, FHL2, HBP1, SLCO2B1, CYP51A1, CSRP1, MT1F

Column: 1471-2407-5-75-S3.xls-NHEK_upregulated_1hr-Unnamed_3
Caption: and 2. The complete lists of differentially expressed genes are accessible as additional datafiles **3**  Additional File 3All differentially expressed transcripts in NHEK at all time points  Click here for file
Genes (55): BPGM, SERPINE1, NRG1, PDPN, VAT1, MTF1, TM4SF1, AP1S1, SERPINB3, GEM, TGFBI, HMGCS1, PFDN6, PNRC1, PTK2, SNAI2, RHOBTB3, TLE5, NFKB2, INHBA, ATN1, FAP, HBP1, ATF3, MAP4, S100A9, HSF2BP, EFNB1, WEE1, HIRA, TGM2, VPS28, CALM3, MMP9, ERBB3, ID1, FXYD3, PPP1R15A, YWHAE, IFIT1, TXNIP, THBS2, EEF1A1, CDC6, HSP90AB1, ZYX, EFNA1, TNFSF10, MAZ, NOTCH3, KLK7, TFRC, DNAJC7, ZEB1, NDC80

Column: 1471-2407-5-75-S3.xls-NHEK_upregulated_1hr-Unnamed_4
Genes (242): PYGB, UBE2C, MSH2, CRIP1, THBS2, IVNS1ABP, FN1, MCM7, ARHGDIB, AURKA, PPL, TXNRD1, SOX9, EMG1, SATB1, USP1, GOLGA4, HSF2BP, FOXM1, RPA1, KIF11, EMP2, BLTP1, HSPA9, KTN1, HSPG2, PA2G4, GLS, MCM6, ZEB1, E2F5, CBX2, CDC20, RFC4, SIAH1, ARHGAP5, NRIP1, PLK4, MT1E, DNA2, UBE2S, CLDN4, CLU, AIMP2, LHFPL2, BLMH, CASP8, ITGA2, BMP8B, DLGAP5, STARD7, FEN1, MAD2L1, CCNB2, SPARC, DSC1, PPIE, MYBL2, FKBP4, TFRC, TUBB, TRIP13, BUB1B, SCAMP5, NRG1, ABI1, PEX5, CCNA2, EXOSC8, CLIP1, BAZ1A, MMP9, CDK14, FBN2, SUN1, ITGB3BP, DDX39A, DUSP10, ERBB3, ST6GALNAC2, ZNF217, NUP133, SSRP1, TGFBI, NEK4, SOX4, ALDH4A1, SERPINE1, HMGCS1, EED, MCM3, ARL6IP1, GSN, GABBR1, CDKN3, CBX4, CUBN, CKS2, MNT, SCG5, RAD51C, DUSP5, KLK11, IRF5, RRAD, BPGM, JAG1, KRR1, CCNB1, STAT5B, INHBA, CDKN1C, PTK2, PCNA, EMX2, GM2A, GAGE1, RPL5, ISG20, BARD1, PTPN1, ZNF185, KLF6, SULT2B1, DSG3, AP1S1, KANK1, CCNF, KRT15, POLA1, COL8A1, CDKN2B, CRYAB, TGM2, RPA2, VRK1, MELK, LIG3, DNAJC9, IRS1, TOP2A, H2AX, R3HDM1, ZWINT, AURKB, RBM14, SRSF1, DUSP4, KIF2C, FAP, TXNIP, NDC80, TNFSF10, NASP, ILF3, PRPS1, EPB41, ARHGEF4, PLAT, FGF5, SNRNP40, LBR, DSC2, ASAP2, CDC7, DSC3, ZNF318, PKP1, MCM4, SLC33A1, EFNA1, TRIM2, LYPD3, GCLM, SPINK5, ATP9A, H4C3, CTSV, SAP30, RRM2, KIFC1, PCLAF, JUNB, NEK2, GPR137B, SERPINB7, CST6, DDAH2, KPNA2, PARP1, TSC22D3, SPTBN2, FXYD3, AKR7A3, KRT18, CTNNAL1, PPIG, EREG, ABCG1, NME1, TK1, ABCC3, CSNK2B, PIM1, FAH, AMD1, FTH1, TTK, TYMS, KIF14, SPRR1B, BTG1, TMC6, LGALS7, SPRR2A, CNN3, PTHLH, TNFAIP8, NOTCH3, CDH13, UMPS, RBP1, AQP3, NUP205, NUAK1, CDC6, SERPINB1, PSMG1, ARMCX2, ITGAV, DAAM1, ACBD3, CENPA, F2RL1, SLC9A3, TPX2, MT1X, KCNC3, ABR, PRIM2, CSE1L, MAP2

Column: 1471-2407-5-75-S4.xls-Gene_list_Caco-2-Unnamed_3
Caption: up- and down-regulated genes at each time point for NHEK and Caco-2 (1, 12, 2**4**)  Additional File 4All differentially expressed transcripts in Caco-2 at all time points  Click here for file
Genes (146): EPHA2, AMOTL2, TEAD4, NR2F2, NFE2L3, GABARAPL1, ODC1, TSC22D1, MYH9, ADAM9, ALDH6A1, CYP51A1, CCNG2, RPIA, CD55, JAG1, RRP1B, GLUD1, TNFAIP8, CCNG1, CBLB, NOLC1, BNIP3L, BMP2, LGALS2, SELENOP, PLA2G2A, PALM2AKAP2, ATP6V1A, AASS, MYL9, TNNT1, EIF5B, EIF4E, PNN, IGF2, FHL2, LAMC2, SLC6A4, RIN2, AKR1C3, RNASE4, MYH11, GNS, IFRD1, ABCC3, AMACR, SCARB2, STRN3, SLCO2B1, DNAJC2, BASP1, TFAM, ARL6IP5, OAT, GSTA2, CDX2, NPPB, MYCN, IGL, PHLDA2, CYP27A1, HPGD, ANXA1, CCDC28A, HBP1, DUSP6, ADM, SPINK1, ZFP36L2, CCN1, SLC2A3, SMAP1, CAT, FOXA1, H2BC5, RGN, C4BPB, APOD, KIF23, ID1, ENC1, CYP1A1, NDRG1, AQP3, RDX, MVP, LUM, INHBB, RP2, CRY1, IFI35, ZYX, IPO5, CRIM1, CTPS1, SCAF11, CEACAM6, CSRP1, EBNA1BP2, HMGCS2, MAFF, GPX2, TFF3, ERBB3, CCND1, SMPDL3A, PAWR, AMOT, GALC, CALD1, PRMT3, BAZ1A, G0S2, TFEC, MT1F, DNPH1, FOS, TPM1, VCL, MYOF, PFKP, FABP1, PKP2, PREP, ZEB1, APOA1, SOAT2, RXYLT1, PLXNC1, PLK2, SLC1A3, H2AZ2, CYP3A5, ANXA3, SMC4, SKAP2, RHOBTB3, VAT1, PNRC1, HSP90AB1, RND3, DDX21, GPRC5A, ITGA2, TAGLN

Column: 1471-2407-5-75.nxml--Unnamed_1
Caption: labelled with 6-carboxyfluorescein (FAM) at the 5' end and with 6-carboxytetramethylrhodamine (TAMRA) at the **3**  Relative gene expression levels measured by real time kinetic PCR in Caco-2 and NHEK cells after NAC treatment as compared to untreated cellsCommonMMP9AKR1C3AQP3PLATHBP1PTGS2ERBB3PNRC1ID1CDH1HSPB1TP53NDRG1
Genes (13): TP53, NDRG1, ERBB3, HBP1, PTGS2, HSPB1, MMP9, PLAT, ID1, CDH1, AKR1C3, PNRC1, AQP3
